Paper: PMC9090837 (part 3 of 3)
Source: Rummagene, which extracts columns of genes from supplementary tables. Genes are given as human symbols even where the study used another organism, and not in the table's order.

Column: 41467_2022_30207_MOESM4_ESM.xlsx-EG_Timecourse-Day_6_EGs
Caption: BT5 hTSC line8 with the Brunello human CRISPR knockout pooled lentiviral library, which contains 76,44**1**  Supplementary Data 1
Genes (1493): AAMP, AARS2, AATF, ABCB7, ABCF1, ABHD17A, ABRAXAS1, ACACA, ACAT2, ACER1, ACLY, ACTB, ACTR1A, ACTR2, ACTR8, ADGRA2, ADH5, ADRM1, ADSL, AFG2A, AFG2B, AFG3L2, AGAP4, AGAP5, AGO2, AHCTF1, AHCYL1, AIFM1, AIMP2, AIRIM, AK6, AKAP11, AKIRIN2, ALDH5A1, ALDOA, ALG1, ALG11, ALG13, ALG1L2, ALG2, ALG5, ALYREF, AMHR2, ANAPC1, ANAPC11, ANAPC2, ANAPC4, ANAPC5, ANKLE2, ANKRD13B, ANKRD17, ANKRD49, ANLN, ANP32A, APELA, APOBEC3D, APOD, APPL2, AQP7, ARCN1, ARF1, ARFRP1, ARHGEF38, ARL2, ARL5B, ARL6IP6, ARMC7, ARMH3, ARPC4, ATF4, ATL2, ATP1A1, ATP2A2, ATP5F1A, ATP5F1B, ATP5F1C, ATP5F1D, ATP5F1E, ATP5MC1, ATP5ME, ATP5MF, ATP5MGL, ATP5PD, ATP6AP1, ATP6V0D1, ATP6V1A, ATP6V1B2, ATP6V1D, ATP6V1E1, ATP6V1G1, ATP6V1H, ATP8B2, ATXN10, ATXN7, AUNIP, AURKAIP1, AURKB, BANP, BARD1, BATF3, BCAR1, BCS1L, BEND3, BLOC1S1, BLTP2, BMS1, BOP1, BORA, BRAP, BRD10, BRF2, BRIP1, BRIX1, BTF3, BTF3L4, BUB1, BUB1B, BUB3, BUD31, C12orf43, C19orf53, C1QBP, C1orf53, C1orf56, C6orf47, CABIN1, CAD, CALHM3, CAP1, CAPZB, CARNMT1, CARS1, CCAR1, CCDC174, CCDC187, CCNA2, CCNB1, CCND1, CCNH, CCT2, CCT3, CCT4, CCT5, CCT6A, CCT7, CD84, CDADC1, CDC16, CDC23, CDC37, CDC42, CDC45, CDC5L, CDC7, CDC73, CDIPT, CDK5R1, CDK6, CDT1, CEBPZ, CELF1, CENATAC, CENPA, CENPK, CENPL, CENPM, CENPN, CENPT, CENPW, CEP295, CEP85, CEP89, CEPT1, CERT1, CFAP298, CFL1, CGB1, CGB2, CGB7, CHAF1A, CHAF1B, CHCHD4, CHEK1, CHERP, CHMP2A, CHMP3, CHMP6, CHORDC1, CHRAC1, CHRNA9, CHTF18, CIAO1, CIAO2B, CINP, CKS1B, CLNS1A, CLP1, CLTC, CMIP, CMPK1, CNOT3, CNTD1, COA5, COA6, COASY, COG3, COG4, COG8, COMT, COP1, COPA, COPS2, COPS5, COPS6, COPZ1, COQ3, COX11, COX17, COX4I1, COX5B, COX7C, CPSF1, CPSF4, CPSF6, CRCP, CRK, CRKL, CRNKL1, CS, CSNK1D, CSRNP2, CSTF3, CT45A5, CTC1, CTNNB1, CTNNBL1, CTU1, CTU2, CUL1, CUL3, CUL4A, CYC1, CYCS, CYP27B1, CYP51A1, DAD1, DARS1, DBR1, DCAF1, DCAF13, DCTN1, DCTN4, DCTN5, DCTN6, DDAH1, DDOST, DDX10, DDX19A, DDX20, DDX21, DDX23, DDX27, DDX28, DDX41, DDX46, DDX47, DDX49, DDX5, DDX52, DDX54, DDX56, DDX59, DENND2D, DGCR8, DHFR, DHODH, DHPS, DHX15, DHX16, DHX37, DHX38, DHX8, DHX9, DIMT1, DIS3, DKC1, DLG5, DNA2, DNAI7, DNAJA1, DNAJC13, DNAJC17, DNAJC8, DNAJC9, DNASE1L1, DNLZ, DNM1L, DNTTIP2, DOHH, DOLK, DPAGT1, DPH5, DRAM1, DROSHA, DSN1, DTL, DTYMK, DUT, DYNC1H1, DYNLL1, DYNLRB1, E2F4, E4F1, EAPP, EARS2, EBNA1BP2, EBP, ECD, ECT2, EDC4, EEF1A1, EEF1B2, EEF2, EFNA3, EGFR, EIF1AD, EIF1AX, EIF2B4, EIF2B5, EIF2S2, EIF2S3, EIF3A, EIF3B, EIF3C, EIF3CL, EIF3D, EIF3G, EIF3I, EIF4A1, EIF4A3, EIF4B, EIF4G1, EIF5, EIF5A, EIF6, ELL, ELOB, ELP3, ELP5, EMC3, EMC6, EMG1, ENO1, ENSA, EP400, EPOP, ERCC2, ERCC3, ERG28, ERH, ESF1, ETF1, ETV4, EVI5, EWSR1, EXOC1, EXOC3, EXOC3L1, EXOC4, EXOSC10, EXOSC2, EXOSC3, EXOSC4, EXOSC6, EXOSC7, EXOSC8, EXOSC9, EZH2, F2RL1, F8A1, FADD, FAF1, FAM151A, FAM89B, FARS2, FARSB, FASN, FAU, FBL, FBXL12, FCF1, FCGR1A, FDFT1, FECH, FEN1, FERMT2, FIP1L1, FLT3LG, FNTB, FOXD2, FOXD4L4, FOXM1, FOXRED1, FOXRED2, FSAF1, FTH1, FXN, FZD9, GABPB1, GADD45GIP1, GAPDH, GAR1, GART, GATA2, GATAD2A, GBF1, GEMIN4, GEMIN7, GEMIN8, GET3, GFER, GFM1, GFPT1, GGPS1, GINS2, GINS3, GIPC1, GIT2, GLRX5, GMNN, GMPPB, GMPS, GNL3, GOLGA6L10, GOLGA6L4, GOLGA8R, GOSR2, GP1BA, GPHRA, GPHRB, GPI, GPKOW, GPN1, GPN2, GPS2, GRB2, GRPEL1, GTF2A2, GTF2H2, GTF3A, GTF3C1, GTF3C3, GTF3C4, GTPBP4, GULP1, H1-10, H2AC13, H2AC19, H2AC20, H2BC11, H2BC13, H2BC15, H2BC21, H3-3A, H3C13, H4C12, H4C2, HARS1, HARS2, HAUS4, HAUS5, HAUS7, HAUS8, HCFC1, HDAC3, HEATR1, HEMK2, HIC2, HIF3A, HINFP, HJURP, HK2, HMBS, HMGA1, HMGCR, HMGCS1, HNRNPA0, HNRNPC, HNRNPH1, HNRNPK, HNRNPL, HNRNPU, HSCB, HSD17B10, HSD17B11, HSD17B12, HSD17B7, HSPA4, HSPA5, HSPA8, HSPA9, HSPD1, HSPE1, HTATSF1, HUS1, HYOU1, IARS1, IARS2, ICE1, IDH3A, IDI1, IFITM3, IGBP1, IK, IL34, ILF2, IMMT, IMP3, IMP4, IMPDH2, INCENP, INTS1, INTS11, INTS13, INTS14, INTS15, INTS4, INTS5, INTS6, INTS7, IPO13, IPO4, IPO9, ISCA1, ISCA2, ISG15, ISG20L2, JADE2, JMJD6, JTB, JUND, KANSL3, KARS1, KAT5, KAT7, KAT8, KATNB1, KBTBD2, KCMF1, KDM1A, KIF11, KIF22, KIF23, KIF4A, KLF16, KLHL42, KPNA2, KPNB1, KPTN, KRABD5, KRI1, KRR1, KRT18, KRTCAP2, KTI12, KXD1, LAGE3, LAMTOR2, LARS2, LAS1L, LGALS9, LIN52, LRP1, LRP4, LRR1, LRRC37A, LRRC37A2, LRRC37A3, LSG1, LSM12, LSM2, LSM4, LSM6, LSM7, LSM8, LSS, LTBP3, LTO1, LUC7L3, MAD1L1, MAD2L2, MAK16, MAMDC4, MANF, MAP2K7, MAP3K1, MAP3K2, MAPK7, MAPRE1, MARS2, MASTL, MAT2A, MAU2, MBD6, MBTPS1, MCL1, MCM2, MCM3, MCM5, MCM6, MCM7, MDH2, MDN1, MEAF6, MED11, MED14, MED18, MED19, MED29, MED30, MED4, MED6, MEN1, MEPCE, METTL17, METTL2B, MFAP1, MFN2, MIS12, MIS18A, MIS18BP1, MKS1, MLH1, MLX, MMRN2, MNAT1, MND1, MOB4, MOCS3, MPC1, MPHOSPH10, MRFAP1L1, MRPL10, MRPL11, MRPL14, MRPL15, MRPL16, MRPL17, MRPL18, MRPL19, MRPL20, MRPL27, MRPL28, MRPL3, MRPL32, MRPL33, MRPL36, MRPL37, MRPL38, MRPL4, MRPL41, MRPL43, MRPL44, MRPL45, MRPL48, MRPL49, MRPL52, MRPL53, MRPL57, MRPL9, MRPS10, MRPS12, MRPS14, MRPS16, MRPS18A, MRPS18C, MRPS22, MRPS25, MRPS30, MRPS31, MRPS34, MRPS6, MST1, MSTO1, MSX2, MT2A, MTBP, MTERF4, MTG2, MTOR, MTPAP, MTREX, MUC20, MVD, MVK, MXRA7, MYBBP1A, MYBL2, MYC, MYH9, MYL6, NAA15, NAA20, NAA25, NAA30, NAA38, NAA50, NACA, NACA2, NADK, NAPA, NAPG, NAPRT, NARS2, NBAS, NBPF10, NBPF11, NBPF14, NBPF15, NBPF20, NBPF9, NCAPD3, NCAPG, NCAPG2, NCBP2, NCKAP1, NCOR1, NDC80, NDUFA1, NDUFA11, NDUFA2, NDUFA6, NDUFAB1, NDUFAF1, NDUFAF3, NDUFAF4, NDUFAF7, NDUFB10, NDUFB11, NDUFB2, NDUFB4, NDUFB6, NDUFB7, NDUFC1, NDUFS2, NDUFS5, NDUFS8, NDUFV1, NEDD1, NEDD8, NEK7, NELFCD, NFS1, NHLRC2, NHP2, NIP7, NIPBL, NKAP, NKAPD1, NLE1, NLRP12, NMD3, NME3, NOB1, NOC2L, NOC4L, NOL10, NOL12, NOL6, NOL8, NOLC1, NOM1, NOP10, NOP14, NOP16, NOP2, NOP53, NOP56, NOP9, NPIPA1, NPIPB3, NPIPB5, NPIPB6, NPIPB9, NPLOC4, NPM1, NR2C2AP, NRBP1, NRF1, NSA2, NSDHL, NSMCE2, NSRP1, NUBP1, NUCLEOLIN, NUDC, NUDT21, NUP107, NUP133, NUP155, NUP205, NUP214, NUP62, NUP88, NUP93, NUP98, NUPR2, NUS1, NUTF2, NUTM2G, NXPE3, NXPH2, OGT, ORC3, ORC6, OXA1L, P3H1, PABIR1, PABPC1, PAF1, PAFAH1B1, PAGR1, PAK2, PAQR6, PARVA, PATZ1, PAXBP1, PC, PCBP1, PCNA, PDCD11, PDCD2, PDCD7, PDCL, PDCL3, PDE4A, PDE4DIP, PDHB, PDIA4, PDPK1, PDRG1, PELO, PELP1, PES1, PET117, PEX16, PFDN2, PFDN6, PGAM1, PGD, PGGT1B, PGK1, PHAX, PHB1, PHB2, PHF5A, PHIP, PI4KB, PIAS4, PIK3R4, PIKFYVE, PITPNB, PKM, PKMYT1, PLA2G10, PLAC9, PLEKHG6, PLK1, PLK4, PLRG1, PMF1, PMPCA, PMPCB, PMVK, PNISR, PNKP, PNPT1, PNRC2, POGZ, POLA1, POLA2, POLD1, POLD2, POLD3, POLE, POLE2, POLR1A, POLR1B, POLR1C, POLR1D, POLR1E, POLR1F, POLR1G, POLR1H, POLR2C, POLR2D, POLR2I, POLR2J, POLR2J3, POLR2K, POLR2L, POLR3A, POLR3B, POLR3C, POLR3E, POLR3H, POLR3K, POLRMT, PON2, POP1, POP4, POP5, POP7, POTEG, POTEJ, PPAN, PPIL2, PPM1D, PPP1CA, PPP1CB, PPP1R10, PPP1R11, PPP1R12A, PPP1R14B, PPP1R15B, PPP1R2, PPP1R7, PPP1R8, PPP2R1A, PPP4C, PPP6R3, PRC1, PREB, PRELID3B, PRIM1, PRIM2, PRKAG1, PRKDC, PRMT1, PRMT5, PRMT7, PRORP, PRP4K, PRPF19, PRPF3, PRPF31, PRPF38A, PRPF4, PRPF6, PRPF8, PRRG1, PRRX2, PSMA2, PSMA4, PSMA5, PSMA6, PSMA7, PSMB2, PSMB3, PSMB4, PSMB5, PSMB6, PSMB7, PSMC5, PSMC6, PSMD12, PSMD14, PSMD3, PSMD4, PSMD6, PSMD8, PSMG3, PSMG4, PTCD1, PTCD3, PTGES2, PTGES3L, PTMA, PTPMT1, PTPN11, PTTG1, PUF60, PUM1, PWP1, PWP2, PXN, RAB37, RAB40A, RABGGTA, RAC1, RACGAP1, RACK1, RAD21, RAD51, RAD51C, RAD51D, RAD9A, RAE1, RANBP2, RANGAP1, RAPGEF1, RARS1, RARS2, RASA4, RBBP4, RBBP5, RBBP6, RBBP8, RBM10, RBM15, RBM19, RBM22, RBM25, RBMX, RBX1, RCC1, RCC1L, RFC1, RFC3, RFC4, RFC5, RGL2, RGPD1, RHBDF1, RHEB, RIC1, RIOK1, RNF103-CHMP3, RNF113A, RNF20, RNGTT, RNPS1, ROMO1, ROR2, RPA2, RPA3, RPAIN, RPAP1, RPAP2, RPAP3, RPE, RPF2, RPIA, RPL10, RPL10A, RPL11, RPL12, RPL13, RPL13A, RPL14, RPL15, RPL17, RPL18, RPL18A, RPL19, RPL22, RPL23, RPL23A, RPL24, RPL27, RPL27A, RPL28, RPL29, RPL3, RPL30, RPL31, RPL32, RPL34, RPL35, RPL35A, RPL36, RPL36A, RPL36AL, RPL37, RPL37A, RPL38, RPL39, RPL4, RPL41, RPL6, RPL7, RPL7A, RPL8, RPL9, RPLP0, RPLP2, RPN1, RPP21, RPP30, RPRD1B, RPS10, RPS11, RPS13, RPS14, RPS15, RPS15A, RPS16, RPS17, RPS18, RPS19, RPS19BP1, RPS2, RPS20, RPS23, RPS24, RPS25, RPS27, RPS27A, RPS28, RPS3, RPS3A, RPS4X, RPS5, RPS6, RPS7, RPS8, RPS9, RPSA, RPUSD4, RRAGA, RRAS2, RRM1, RRM2, RRN3, RRP12, RRP15, RRP7A, RRP9, RRS1, RSL24D1, RTCB, RTEL1, RTF2, RTN4IP1, RUMY3, RUVBL1, RUVBL2, SAE1, SAMM50, SAP18, SARS2, SAT1, SBNO1, SCAP, SCD, SCO2, SDAD1, SDE2, SDHA, SDHAF2, SDHC, SDHD, SDR39U1, SEC13, SEC22B, SEC23IP, SEC61A1, SEC61G, SEC62, SEM1, SEMA6A, SENP6, SEPTIN11, SEPTIN7, SERF1A, SERF2, SERPINC1, SET, SETD1A, SETDB1, SF3A1, SF3A2, SF3A3, SF3B1, SF3B2, SF3B4, SF3B5, SFPQ, SHOC2, SINHCAF, SKA2, SKIC3, SKP1, SKP2, SLC13A2, SLC25A1, SLC25A3, SLC2A11, SLC38A7, SLC3A2, SLC46A1, SLC6A20, SLC6A6, SLC6A8, SLC7A6OS, SLU7, SLX1A, SMC1A, SMC2, SMC3, SMC5, SMG1, SMG9, SMIM18, SMN1, SMN2, SMNDC1, SMU1, SMYD5, SND1, SNRNP200, SNRNP25, SNRNP27, SNRNP40, SNRNP70, SNRPB, SNRPD1, SNRPD2, SNRPD3, SNRPE, SNRPF, SNRPG, SNW1, SOD1, SOD2, SON, SPATA24, SPC24, SPC25, SPDYE2, SPDYE2B, SPDYE3, SPDYE6, SPIN3, SPINDOC, SPINT1, SPRING1, SPTSSA, SQLE, SREBF2, SRF, SRP14, SRP54, SRRM1, SRRM2, SRRT, SRSF1, SRSF11, SRSF2, SRSF3, SRSF6, SS18L2, SSRP1, SSU72, STARD7, STIL, STK11, STRAP, STRIP1, SUCLA2, SUGT1, SUMO2, SUPT4H1, SUPT5H, SUPT6H, SURF1, SURF6, SYMPK, SYS1, TAB1, TADA1, TADA2B, TAF10, TAF1B, TAF1C, TAF2, TAF6, TAF6L, TAF8, TANGO6, TARDBP, TARS1, TARS2, TBC1D3B, TBC1D3L, TBCA, TBCC, TBP, TCAF1, TCOF1, TCP1, TEAD1, TEAD4, TEDC1, TERF1, TERF2, TEX10, TFAP2C, TFB2M, TFDP1, TFPI2, THAP1, THAP11, THOC3, THOC5, TICRR, TIGD6, TIMELESS, TIMM10, TIMM13, TIMM23, TIMM29, TINF2, TIPIN, TKT, TLN1, TLX2, TM7SF2, TMEM116, TMEM131, TMEM132A, TMEM258, TNPO1, TOMM40, TOP1, TOP1MT, TOP2A, TOPBP1, TP53I3, TP53RK, TPI1, TPM1, TPT1, TPX2, TRA2B, TRAF2, TRAIP, TRAPPC11, TRAPPC3, TRAPPC4, TRAPPC5, TRIAP1, TRMT112, TRMT5, TRNT1, TRPV3, TRRAP, TSC22D2, TSFM, TSLIG1, TSLIG3A, TSLIG3B, TSR1, TTC1, TTC27, TTF1, TTK, TUBA1B, TUBB8, TUBD1, TUBGCP2, TUBGCP3, TUBGCP4, TUFM, TUT1, TWNK, TXN, TXNRD1, TYMS, U2AF1, UBA1, UBA2, UBA52, UBAP1, UBAP2, UBE2C, UBE2G1, UBE2I, UBE2Q1, UBE2V1, UBFD1, UBL5, UBR4, UBTF, UBXN10, UFD1, UGP2, UNC50, UPF1, UQCC3, UQCC5, UQCRC1, UQCRFS1, UQCRQ, URB1, URB2, URI1, URM1, USP1, USP37, USP47, USP7, USP8, USPL1, UTP14A, UTP15, UTP20, UTP25, UTP3, UTP4, UTP6, UXT, VARS1, VARS2, VCL, VCP, VDAC1, VHL, VIRMA, VMA22, VMP1, VPS13D, VPS25, VPS28, VPS29, VPS33A, VPS51, VPS52, WARS1, WASHC1, WBP4, WDHD1, WDR1, WDR18, WDR25, WDR3, WDR33, WDR36, WDR41, WDR43, WDR46, WDR6, WDR70, WDR74, WDR77, WDR82, WNK1, WWTR1, XAB2, XPNPEP1, XPO1, XPR1, XRCC5, XRCC6, XYLT2, YAP1, YARS1, YARS2, YME1L1, YRDC, YY1, ZAP70, ZBTB17, ZBTB35, ZC3H13, ZC3H14, ZC3H8, ZCCHC8, ZCCHC9, ZCRB1, ZFC3H1, ZFP36L1, ZNF138, ZNF22, ZNF236, ZNF37A, ZNF407, ZNF510, ZNF567, ZNF568, ZNF626, ZNF804A, ZNF830, ZNG1A, ZNG1B, ZNG1E, ZNG1F, ZNHIT2, ZNHIT3, ZNHIT6, ZPR1, ZRSR2, ZWINT

Column: 41467_2022_30207_MOESM4_ESM.xlsx-EG_Timecourse-Day_12_EGs
Caption: BT5 hTSC line8 with the Brunello human CRISPR knockout pooled lentiviral library, which contains 76,44**1**  Supplementary Data 1
Genes (423): ABLIM1, ACO1, ACR, ACTG1, ACTR3, ADA2, ADAM9, ADAMTS7, AFP, AGK, AGO1, ALDH1L2, ALG6, ALG8, ALKBH5, ANAPC13, ANKFN1, APCDD1L, APIP, ARHGAP1, ARHGAP5, ARHGEF12, ARID3A, ARID5B, ASB3, ASF1A, ASPM, ATIC, ATMIN, ATP5MF-PTCD1, BAHD1, BET1L, BLZF1, BRCA1, C8G, CABP7, CAPN14, CAPRIN1, CASP10, CDC25B, CDH24, CENPO, CENPX, CEP112, CEP57, CFAP263, CFAP70, CIP2A, CIRSR, CKAP2L, CLDN10, CLEC7A, CMTR1, CNN1, COA7, COMMD2, COMMD3, COMMD5, COX14, COX15, COX16, COX18, COX7A2, CPEB4, CRACR2B, CSNK1A1, CTCF, CTDSPL2, CYB5R4, DARS2, DAXX, DBNDD1, DDA1, DDX1, DENND5A, DET1, DICER1, DLEC1, DLL3, DLX1, DNAJA3, DNAJC11, DNAJC2, DNMT1, DOCK1, DOCK7, DPP4, DRAP1, DSCC1, EAF1, EDC3, EHMT2, EIF3J, ELOC, ELP6, EMC1, EMSY, EPHA3, EPS8L1, ERAL1, ERLIN1, ETNK2, ETV1, EVI5L, EXOSC5, EXTL1, FAAP100, FAAP24, FAM219B, FANCA, FBXW5, FDXR, FETUB, FGF22, FGFBP3, FHIP1B, FIGNL1, FLCN, FLII, FMO5, FNDC5, FRAT1, FRRS1, FUNDC2, FUS, G3BP1, G6PD, GATB, GATC, GCN1, GDAP1, GET1, GGA3, GGACT, GINM1, GINS1, GLMN, GNB1L, GNPNAT1, GON7, GPANK1, GPATCH1, GPHN, GPR37, GPRASP2, GRHL2, GRIK1, GRWD1, GTF2H4, GTF2I, GTF3C6, GTPBP10, H3-3B, H3-4, H3C11, H3C2, H4C14, HACL2, HBS1L, HDAC2, HES7, HIRA, HMCES, HNRNPA2B1, HS3ST3B1, HSD11B1L, HSD17B1, HSPA14, IAH1, IBA57, ICMT, IER3, IFT38, IFT74, IL38, ILK, INF2, INPP5B, INTS10, IPO5, IPPK, IST1, ISYNA1, ITGA2, JUN, KDM2A, KDM8, KIF15, KLF6, KLHL29, KRT1, KRT2, LAMTOR3, LARP7, LDLRAD3, LEO1, LIG3, LMO4, LRRIQ3, LSM10, LSM11, MAGEA12, MALSU1, MAP2K2, MAP4K3, MAPK1, MCAT, MCMBP, MDM4, MECR, METTL3, MGAT1, MKNK2, MMP3, MOCS2, MOGS, MPI, MRE11, MRPL13, MRPL2, MRPL22, MRPL23, MRPL34, MRPL40, MRPL46, MRPL50, MRPL51, MRPS2, MRPS26, MS4A7, MST1R, MT1E, MTF1, MTFMT, MTG1, MYRF, MYT1L, NDOR1, NDRG2, NDUFAF8, NDUFB9, NDUFC2, NEK2, NOMO1, NSMCE1, NSMCE3, NSMCE4A, NUBP2, NUDCD2, NUP42, NXT1, OAZ1, OCM2, OPA1, OPRL1, OR2L5, OR4K13, OSBPL3, OXSM, PARD6B, PARN, PARP1, PARS2, PCGF1, PDCD6, PDSS2, PET100, PFDN5, PFN1, PGP, PGS1, PHLDA2, PIMREG, PKHD1, PKNOX1, PLA2G2F, PLCD1, PLEKHD1, PLEKHF2, PLXND1, POC1B-GALNT4, PODN, POLG, POLG2, POMT1, POMT2, POR, POT1, POTEF, PPA1, PPM1E, PPM1G, PPP1R15A, PPP2R2A, PPP6C, PRRG2, PSMG1, PTPRF, PTPRH, RAB21, RAD21L1, RAD9B, RAMAC, RBFA, RBM14-RBM4, RBM27, RELL2, RGS4, RIC8A, RIDA, RIF1, RNASEH2A, RNASEH2B, RNF40, RNF8, RPUSD3, RSU1, RTL8B, RTL9, RTTN, SAA1, SCO1, SDF2, SDHB, SEC61B, SEH1L, SEL1L, SERPINB1, SFMBT1, SFXN2, SHBG, SHQ1, SKIC2, SLC25A15, SLC35F5, SLC39A8, SLC50A1, SLX4, SMARCC2, SMG6, SMPD2, SMS, SNCG, SNRPA, SNX17, SRP9, STN1, STRA8, SUCO, SYNE2, TADA2A, TAF11, TAGAP, TAMM41, TBCD, TBCE, TBL1X, TCEAL9, TECR, TEN1, TMEM179B, TMEM240, TMEM53, TMX2, TNS3, TPTE, TRA2A, TRIB1, TRIT1, TRMT6, TRMT61A, TSC1, TSC2, TSR3, TST, TTC14, TTC22, TTC3, TTI2, TTLL5, TUT7, UBA3, UBA5, UBA6, UBE2Z, UBXN6, ULK2, UMPS, UNC45B, UQCRB, UROS, USB1, USF2, USP21, USP6NL, VAPA, VMA12, VPS16, VPS72, WDR26, WDR4, WDR5B, WDR73, WDR83, WNT11, WRAP53, XCL2, XPO5, XRCC1, XRCC3, YEATS2, ZBTB2, ZFHX3, ZFP91, ZNF266, ZNF322, ZNF488, ZNF506, ZNF622, ZNF675, ZNF841, ZRANB2, ZUP1

Column: 41467_2022_30207_MOESM4_ESM.xlsx-EG_Timecourse-Day_18_EGs
Caption: BT5 hTSC line8 with the Brunello human CRISPR knockout pooled lentiviral library, which contains 76,44**1**  Supplementary Data 1
Genes (196): AAGAB, ACSL3, ACTBL2, ADAP2, ALKBH8, ANKRA2, ANKRD11, ANKRD30A, ANXA8L1, ARHGEF4, ARHGEF7, ATP5PB, ATPAF1, ATXN7L2, BAG2, BBOF1, BCAP29, BGN, C1QL1, CCDC127, CCDC171, CCDC181, CCDC61, CCDC71, CCS, CD177, CD3G, CDK18, CDK2AP1, CENPS, CIDEC, CILK1, CLPB, CLPSL1, CNKSR3, CORT, CRAMP1, CRLS1, DCP2, DCUN1D5, DERL1, DHRS2, DIP2A, DLGAP5, DNAJC3, DNM2, DPH1, DPH6, DPH7, DYNLRB2, ECM1, ERLIN2, EXO1, FADS6, FBXO48, FH, FMC1, FNDC3A, FOSL1, GAB1, GFI1B, GRHL1, GRK2, H1-5, H3C1, H4C9, HEATR5B, HELZ, HLCS, HRCT1, HSPA12B, JAK3, KATNA1, KDM6A, KIF18B, L3HYPDH, LCAT, LENG9, LNP1, LRFN3, LY6E, MAIP1, MAP2K4, MCHR1, MDGA2, MFHAS1, MIMS1, MMAA, MORN1, MRM2, MRPS18B, MSMB, MXRA5, NCCRP1, NCOA4, NFX1, NKRF, NME9, NUP35, NVL, OAT, OR10H1, OR56A3, ORC5, P3H2, PABPC4L, PALM2AKAP2, PCDH12, PDE11A, PGM3, PINX1, PLEKHA4, PLK2, PPCDC, PPHLN1, PPP2R5D, PQBP1, PRDM15, PRICKLE2, PTGR1, PTGR2, RAB11FIP4, RAB13, RCAN3, RCOR1, RHOG, RHOT2, RPA4, RPS21, RPS6KA4, RWDD1, SAAL1, SAMD8, SCCPDH, SDR42E1, SEL1L3, SFR1, SH2D2A, SIPA1L2, SLC35B3, SLF1, SMURF2, SNX7, SP2, SPART, SSUH2, STBD1, STIMATE, STK10, SUMO4, SUPT3H, TAF13, TAF15, TASP1, TBC1D24, TCL1B, TDRD12, TDRD6, TF, TGM7, THRB, TIAM1, TIMMDC1, TIPRL, TLE4, TLK1, TMEM212, TMEM54, TNFAIP8, TPH1, TRIM3, TRUB2, TSPAN5, TUT4, TXN2, UCHL3, UGT3A1, UST, VAMP4, VN1R1, VPS11, VPS35, XRCC4, ZBED11, ZBTB1, ZER1, ZNF212, ZNF224, ZNF276, ZNF284, ZNF408, ZNF439, ZNF681, ZNF789, ZNF79, ZNF92

Column: 41467_2022_30207_MOESM6_ESM.xlsx-hTSC_GRGs-MAR1
Caption: screen identified 619 GRGs in hTSCs (Fig. 5a, Supplementary Fig. 8a, and Supplementary Data **3**)  Supplementary Data 3
Genes (597): A2ML1, AARSD1, ABHD17B, ABHD5, ABRACL, ABTB1, ACCS, ACKR4, ACMSD, ACRV1, ACSM5, ADCY8, ADNP, AGTRAP, AJUBA, AKT3, ALOX5, ALS2CL, AMER1, AMOTL2, AMPD2, ANKRD33B, ANKRD55, ANKS6, AOC3, APOBR, ARHGAP45, ARHGAP8, ARHGEF18, ARID2, ARID3C, ARL14EP, ARMCX1, ARSG, ASTN2, ATG10, ATG2A, ATOSB, ATP12A, ATP2B2, ATP6V1C2, AWAT2, AXIN2, BAALC, BAD, BMP8B, BNIP3, BRD4, BTBD1, BTBD16, C1GALT1C1, CA7, CABLES2, CAMK2A, CAMK2D, CAPN8, CASP3, CBLN3, CBX5, CCDC146, CCDC167, CCDC175, CCDC81, CCPG1, CD109, CD164L2, CD200R1L, CD99, CDC42SE2, CDC6, CDH3, CDH6, CDH7, CDKN1A, CDKN1C, CDKN2B, CDKN2D, CEBPA, CEBPB, CEMIP2, CETN3, CFAP65, CHD9, CISD1, CKS2, CLDND2, CLEC2L, CLINT1, CLMP, CNGA3, CNNM3, CNOT4, CNTLN, COBLL1, COL11A1, COL15A1, COL21A1, COL5A2, COX7B2, CPA2, CPE, CPNE8, CRIPT, CRLF3, CSNK2A2, CT83, CTNND1, CTSB, CTSD, CTTN, CUL5, CUTC, CXCL10, CYP3A4, CYP4F2, DBNDD2, DCAF17, DDX31, DEPDC1B, DES, DHX34, DLC1, DLGAP4, DLX2, DMD, DMTN, DNAJC1, DNMT3B, DOCK9, DPYSL3, DSG3, DTWD1, E2F8, ECHDC2, ECM2, EFCAB5, EPHA6, EPHA7, EPHB4, EPHX4, ERGIC2, ERI2, ERLEC1, ERP27, ERRFI1, ESCO1, ESPN, ESRRB, EXOG, EXOSC1, FAABTP, FAAH, FABP2, FAM180A, FAM91A1, FAP, FBLN1, FBXO28, FBXO34, FBXO8, FBXW11, FGL1, FKBP9, FMO4, FOXB1, FOXI3, FOXL1, FOXO3, FRMPD2, FSTL4, FUT1, FYCO1, FYRD1, FZR1, GABRG3, GAPVD1, GATA4, GBP2, GCHFR, GCM1, GCNT1, GID4, GLDN, GLRA3, GLUD1, GLUL, GMCL1, GNG12, GNGT2, GNS, GPD1, GPR171, GPR61, GRB10, GREB1L, GRIA2, GRIN2C, GRINA, GRK4, GYS2, H3C3, H4C4, HAGHL, HELQ, HERC4, HHAT, HIVEP1, HLTF, HMSD, HNRNPDL, HNRNPM, HOXA1, HOXA2, HOXC6, HP1BP3, HPS5, HRC, HRG, HSD11B1, HYAL3, ICAM1, IFRD1, IFT140, IFT25, IGFLR1, IL15, IL17RB, IL1RAPL1, IL1RN, IMMP2L, IMPA1, IMPG1, INAFM1, INPP4B, INSYN2A, IQCB1, ISLR, ITGA11, ITGB8, IVL, JAGN1, JMJD7, KCNAB1, KCNB1, KCNH5, KCNMB2, KCNN3, KCNQ5, KCTD3, KCTD5, KHDC4, KIAA0319, KIF5C, KIFC3, KLF12, KLHDC8A, KLHL11, KLK10, KLKB1, KMT5B, KPNA1, KPNA6, KRIT1, KRT38, KYAT3, LAMP1, LAMTOR3, LAPTM5, LATS1, LCMT1, LEPROTL1, LGALS2, LHX1, LIN7A, LIPG, LMNB1, LMTK3, LOX, LPIN2, LRP5, LRRC34, LRRC61, LRRD1, LSP1, LTA4H, LTN1, LYPLAL1, MAB21L1, MAGEB1, MAGEB2, MAGIX, MAMSTR, MAN1A1, MAPKAPK3, MATCAP1, MAZ, MDH1, MED13L, MEX3C, MICALL2, MICU1, MIF, MIMS2, MINDY4, MLH3, MOG, MORF4L2, MOSPD1, MPRIP, MREG, MRGPRX1, MSANTD2, MUC21, MUCL1, MYL1, NAALADL1, NBR1, NCALD, NCAPH, NECAP1, NEGR1, NELFE, NF2, NFATC1, NGLY1, NIM1K, NKAIN2, NLGN4Y, NODAL, NPTN, NPTX2, NR2E3, NR2F2, NR2F6, NR6A1, NRCAM, NRGN, NSUN5, OAZ2, ODF2, OGFOD3, OGFRL1, OR2C1, OR2D3, OR2H2, OR51B4, OR51E2, OR51I1, OR8S1, OTOG, OTUD4, OTUD5, OXR1, PABPC4, PACRGL, PAFAH1B3, PAK3, PATL2, PCBD2, PCBP4, PCDHA10, PCDHGC4, PCED1A, PCK2, PCSK7, PDS5A, PDXK, PDZK1, PERM1, PEX11G, PHACTR4, PIK3C2G, PIM2, PJVK, PKD1L3, PKD2L2, PLA2G5, PLD6, PLEKHA7, PLEKHH3, PLEKHM3, PML, POU6F2, PPP1R13L, PRAMEF19, PRG2, PRKG1, PRMT9, PRNP, PRPSAP1, PRR15L, PTCHD1, PTDSS1, PTGDS, PTPN14, PTPRK, PUM2, PXYLP1, RAB24, RAB35, RAB36, RAB3B, RAB3C, RAB44, RAB5B, RABEPK, RAP2B, RAPGEFL1, RARG, RASA1, RAVER2, RECQL5, REEP1, RETNLB, RGMB, RGS16, RGS7, RHOF, RIMKLB, RMDN1, RNASET2, RND1, RNF144A, RNF41, RPE65, RTL8C, RUFY2, S100A10, SAV1, SBF2, SCG2, SCIN, SCOC, SDC4, SDCCAG8, SEC14L2, SEMA4A, SEMA5A, SERINC2, SERINC3, SERPINE1, SERPINI1, SERTAD4, SETD3, SGPL1, SH2B3, SH3BGRL2, SHISA9, SIGLEC9, SIPA1, SKAP2, SLAMF7, SLC12A3, SLC18A2, SLC23A1, SLC25A38, SLC30A8, SLC36A4, SLC38A9, SLC40A1, SLC49A4, SLC6A4, SLCO2B1, SMARCAD1, SMDT1, SMIM20, SMIM23, SMOC1, SMTNL2, SNRPN, SNX25, SOCS4, SOX4, SP140L, SP6, SPA17, SPAG1, SPDYA, SPINK4, SPIRE2, SPRED2, SPTBN2, SPTSSB, SSR2, ST3GAL1, ST8SIA4, STIM2, STK16, STK39, STK4, STMN2, SULT1C4, SVIL, SWAP70, SYCP3, SYNC, TAS1R1, TAS2R30, TAS2R43, TBX3, TCEA1, TCTN1, TENT5D, TET2, TEX13C, TEX29, TGDS, TGFBI, TGIF2LX, TGM5, THEMIS, THRSP, TIGD4, TM9SF3, TMA16, TMEM100, TMEM160, TMEM171, TMEM187, TMEM205, TMEM233, TMEM47, TNFRSF17, TOM1, TP53, TP53BP1, TPP2, TRAF1, TRIM36, TRIM69, TRIR, TRMT9B, TRPV1, TSLP, TSPAN6, TTC29, TTC7B, TTC9C, TTN, TUBB4A, TWF2, TYK2, UBALD2, UBE2A, UBE2F, UBR5, ULBP1, UNC5CL, UNC79, USH2A, USP11, USP28, USP46, VEZF1, VGF, VIPAS39, VRK2, VTA1, VWCE, WAPL, WDR35, WDR90, WEE2, XG, YJU2B, YOD1, YY2, ZBTB38, ZC3H6, ZCCHC12, ZCCHC13, ZDHHC4, ZDHHC6, ZFY, ZMYM3, ZNF10, ZNF267, ZNF283, ZNF300, ZNF329, ZNF398, ZNF484, ZNF529, ZNF570, ZNF578, ZNF615, ZNF641, ZNF668, ZNF689, ZNF697, ZNF713, ZNF728, ZNF729, ZNF736, ZNF81, ZNF844, ZSCAN20

Column: 41467_2022_30207_MOESM6_ESM.xlsx-CTB-enriched_GRGs-MAR1
Caption: screen identified 619 GRGs in hTSCs (Fig. 5a, Supplementary Fig. 8a, and Supplementary Data **3**)  Supplementary Data 3
Genes (64): AJUBA, ATP6V1C2, AXIN2, BAD, CDC42SE2, CDKN1C, CEBPA, CLEC2L, CLMP, COBLL1, COL21A1, CPNE8, CRLF3, CTNND1, DDX31, DOCK9, DSG3, E2F8, EPHB4, ERP27, FOXI3, GABRG3, GBP2, GCM1, GNG12, GNS, GPR171, GREB1L, ICAM1, ITGB8, KRIT1, KYAT3, LIPG, MICALL2, MPRIP, MRGPRX1, NCALD, NR2F2, NR6A1, PIK3C2G, PLD6, PPP1R13L, PRNP, RASA1, REEP1, RGS16, SERINC2, SERPINE1, SERTAD4, SH3BGRL2, SKAP2, SLC36A4, SLC38A9, SLC49A4, SP6, ST3GAL1, ST8SIA4, SWAP70, TET2, TPP2, TRIR, TTC7B, TYK2, ZNF697

Column: 41467_2022_30207_MOESM6_ESM.xlsx-CTB-depleted_GRGs-ABHD17B
Caption: screen identified 619 GRGs in hTSCs (Fig. 5a, Supplementary Fig. 8a, and Supplementary Data **3**)  Supplementary Data 3
Genes (52): ASTN2, ATOSB, BNIP3, CCDC81, CCPG1, CNNM3, DBNDD2, DLC1, DMTN, DNMT3B, DPYSL3, ECHDC2, EPHX4, FAAH, GCHFR, GLUD1, HLTF, KLHL11, MAMSTR, MAN1A1, MAPKAPK3, MATCAP1, MED13L, MEX3C, NF2, NODAL, PIM2, POU6F2, RAB3B, RARG, RHOF, RNASET2, RND1, S100A10, SAV1, SBF2, SNRPN, SNX25, SOX4, TBX3, TMEM160, TMEM187, TMEM205, TUBB4A, USP11, USP28, ZMYM3, ZNF484, ZNF529, ZNF615, ZNF689, ZNF844
